Paper: PMC12778444
Source: Rummagene, which extracts columns of genes from supplementary tables. Genes are given as human symbols even where the study used another organism, and not in the table's order.

Column: FSN3-14-e71409.nxml-TABLE_1-Protein
Genes (6): HS3ST4, IL33R, CPS1, HS3ST1, WNT3, MAPK3
